Gene lists read by software from the paper's tables and supplementary files (Rummagene). Names were converted to human gene symbols, whatever the organism studied; row order is not kept.

Genes (11): AJUBA, CCND1, CDKN2A, EGFR, FAT1, KMT2D, NOTCH1, NSD1, PIK3CA, PTEN, TP53
Column: 10434_2021_Article_9904.nxml--Gene
Caption: by the accumulation of genomic alterations in the epithelial cells of the oral cavity6–8(Table **1**)  A summary of the most common genomic mutations/CNA found in OSCCaCDKN2ATP53CCND1EGFRPIK3CAPTENFAT1AJUBANOTCH1KMT2DNSD1

Paper: PMC8460589
